Source: Rummagene, which extracts columns of genes from supplementary tables. Genes are given as human symbols even where the study used another organism, and not in the table's order.

Genes (12): ATG10, ATG4A, BAK1, CCR2, DLC1, EDEM1, ERO1A, FADD, FKBP1A, ITGA6, ST13, VAMP7
Column: medi-101-e28500.nxml--Id
Caption: The **1**  Multivariate Cox regression analysisITGA6ERO1AFKBP1ABAK1CCR2FADDEDEM1ATG10ATG4ADLC1VAMP7ST13

Paper: PMC8735786
